Paper: PMC9915750
Source: Rummagene, which extracts columns of genes from supplementary tables. Genes are given as human symbols even where the study used another organism, and not in the table's order.

Column: media-2.xlsx-Sheet1-siRNA_targets
Caption: to the control and a master list of confident CFTR interactors for further analysis (**Table S2**)
Genes (19): SKIC3 RPL37 PSMD14 EDC3 RFFL BAG1 RPL27 EIF2B2 RPL34 RBBP7 RPAP3 ERLIN1 SERPINB3 RPL23A FAF2 SERPINB12 TGM3 RPL24 RPL29

Column: media-3.xlsx-P67L_L206W_pathway_revised-Unnamed_0
Caption: panel is reported along with siRNA KD confirmation with quantitative reverse transcription PCR (RT-qPCR) (**Table S3**)
Genes (119): SORT1 PRKDC ARPC3 SPART RPL27 GNG5 RPL23A CDIPT COXFA4 MIB1 KIF2C SIPA1L3 DNAJC19 DNAJB12 TRAFD1 RO60 APMAP KRT17 POF1B PNP SERPINB3 SLC25A3 KRT16 MOB4 BAG2 TGM3 HMGA1 H1-3 SERPINB12 ARPC5 MZT2B RIDA TMOD3 H1-4 CYC1 RTL8A SAAL1 RAI14 NUCKS1 TPM4 IPO8 LIN28B SCFD1 SLC35B2 IGF2R FUS RDX KRT6B RPL37 ARF4 APOB CALM1 TELO2 PACSIN3 AKR1B1 PDIA3 H3-3A ERLIN1 HSD17B12 DHCR7 EXOC3 IPO7 EFHD2 SVIL TMEM33 WRNIP1 RPAP3 TUBGCP4 CCDC86 RPL24 ITPA H2BC18 GNB2 FLNB HAX1 HRNR TRADD H4C1 EDC3 GNG12 GNAS H3-4 XPO1 S100A14 UBA52 RPL29 PRKAR2A SF3B6 IPO9 INPP5K CFTR FSCN1 RBBP7 GEMIN4 THEM6 EIF2B2 SPECC1 MYCBP2 FAF2 ANXA6 SKIC3 EXOC1 CALML3 NDC1 PSMD14 RPL34 H2BC21 NAP1L4 PLEC RAB21 TSC2 ABLIM1 NDE1 TMEM115 RANBP2 IPO4 MAGED2 STK26 EFHD1
